Paper: PMC9524953
Source: Rummagene, which extracts columns of genes from supplementary tables. Genes are given as human symbols even where the study used another organism, and not in the table's order.

Column: medi-101-e30791-s004.xlsx-mRNA-Table_S4_The_differential_expression_of_mRNA_in_IHs; medi-101-e30791-s001.xlsx-Sheet1-Unnamed_2
Genes (274): ABCA1, ABLIM3, ACSL6, ADAM10, ADAM19, ADAM9, ADAMTS8, AGO3, AGRN, AHDC1, AK4, AKAP10, AKAP19, ALDH3A2, AMMECR1, ANK3, ANKRD50, APBB2, ARHGEF10L, ARHGEF2, ARID1A, ATP8B2, AUTS2, BRINP1, BSN, C17orf75, C9orf40, CA12, CACNB4, CADM1, CALCR, CAMK2D, CAMK2N1, CAPRIN1, CBLB, CBX5, CDK17, CDK6, CDKN1C, CDYL2, CEP85L, CFTR, CHD7, CHMP7, CIAPIN1, CNNM2, CNTNAP1, CORO2A, CREG1, CYTH2, DCLK1, DDR1, DDTL, DLC1, DLK1, DNAJB5, DOCK9, DOT1L, DPY19L1, DTNBP1, DTX3, DTX4, DYRK2, EBF1, ECHDC1, EDA, EEIG1, EGLN3, EHF, ELAPOR2, ELL2, EP300, EPC1, EPC2, ESRRG, FAM114A2, FAXC, FBXL7, FBXO32, FBXW7, FGF7, FGF9, FGFR1, FHDC1, FOXP2, FOXQ1, FRMD3, FXYD3, FZD3, G3BP1, GALNT16, GALNT3, GEM, GIT1, GLCE, GPCPD1, GRIK2, HDAC7, HECW2, HEY1, HEYL, HIC2, HMGA1, HOOK3, IPO11, IPO7, IRS2, ISL1, JAG1, JPH4, KAT6B, KCNQ4, KCTD15, KDM6B, KHDRBS3, KIF26A, KIF7, KLF5, KLHL5, KREMEN1, KRT80, LAMC1, LDLRAD3, LFNG, LHX2, LITAF, LMNB1, LRAT, LRP4, MAN1A1, MAP1B, MAPK1, MARK1, ME1, MED12L, MEF2A, MEF2C, MFHAS1, MITF, MSMP, NAA15, NAV2, NBEA, NEURL1B, NHSL3, NKAIN2, NPR3, NR4A2, NRN1, NRXN2, NTF3, NUP50, OAS2, ORAI2, OSMR, PALM2AKAP2, PCDHGA1, PCDHGB6, PDE3B, PDGFRA, PDP2, PELI1, PGM2, PHC2, PIEZO2, PIGV, PLCG1, PLEKHH3, PLXNA4, PMEPA1, POU4F1, PPM1E, PPP1R12B, PPP1R9A, PRDM16, PRKCE, PRKG1, PROX1, PRRG2, PRSS8, PSRC1, PTER, PTPN3, PTPRF, PTPRN2, QKI, RALGPS1, RASAL2, RASSF2, RBFOX2, RBMS1, RBMS2, RBMS3, RCAN2, REST, RGS4, RHEBL1, RIMS3, ROCK1, RPIA, RRAGD, RSF1, RTN2, SALL4, SAMD4A, SATB1, SEC14L1, SH3KBP1, SHISA9, SIRAL2, SIX4, SLAIN1, SLC16A7, SLC2A1, SLC35F1, SLC41A2, SLC43A2, SLC7A1, SLC9A7, SNX12, SORCS1, SORL1, SOX12, SPARC, SPRED1, SPRY4, SRGAP3, SSH1, SSTR2, ST3GAL2, STARD13, STC2, STEAP2, STT3A, SULF1, SYDE2, SYT9, SYTL2, TANC2, TBC1D12, TBC1D19, TBX3, TCF4, TEK, TENM4, TESK2, TFRC, TGIF2, THSD4, TIPARP, TLR4, TMEM170B, TMEM64, TOE1, TSPAN12, TTYH2, UACA, UBASH3B, UBFD1, USP44, VGLL3, WDFY3, WNT5A, WWC1, ZBTB10, ZBTB46, ZC3H7B, ZCCHC3, ZFHX3, ZFP36L2, ZNF281, ZNF366, ZNF703, ZNRF3
